Paper: PMC7431532
Gene lists read by software from the paper's tables and supplementary files (Rummagene). Names were converted to human gene symbols, whatever the organism studied; row order is not kept.

Column: 41598_2020_70888_MOESM1_ESM.docx-2-Gene
Caption: nomenclature46. The covalently bound ω-hydroxyceramides levels were elevated during the recovery treatment period (Table **S1**)  Supplementary information
Genes (6): ELOVL1, CERS2, PNPLA1, ELOVL4, ACTB, CERS3
